Paper: PMC3376748
Source: Rummagene, which extracts columns of genes from supplementary tables. Genes are given as human symbols even where the study used another organism, and not in the table's order.

Column: v1.xml-Table_1-Gene_s_of_interest_within_or_near_associated_interval
Genes (17): ABO PLPP3 SH2B3 WDR12 ANKS1A PCSK9 LDLR PHACTR1 TCF21 ZC3HC1 ADAMTS7 MIA3 MRAS HHIPL1 HNF1A LPA CXCL12
